Source: Rummagene, which extracts columns of genes from supplementary tables. Genes are given as human symbols even where the study used another organism, and not in the table's order.

Genes (8): GEMIN6 GEMIN4 RANGAP1 GEMIN7 XPO5 YBX1 GEMIN5 ADARB1
Column: v1.xml-Table_III-Gene

Paper: PMC3159804
